Paper: PMC4888666
Gene lists read by software from the paper's tables and supplementary files (Rummagene). Names were converted to human gene symbols, whatever the organism studied; row order is not kept.

Column: 13058_2016_713_MOESM3_ESM.docx-0-Additional_file_3_Table_S2
Genes (8): LSS, IDI1, EBP, SQLE, MSMO1, DHCR24, TM7SF2, SC5D
